Paper: PMC5991662
Gene lists read by software from the paper's tables and supplementary files (Rummagene). Names were converted to human gene symbols, whatever the organism studied; row order is not kept.

Column: pgen.1007368.s002.xlsx-Table_S2-Unnamed_1
Caption: **S2 Table**  Associations of the 14 cytokines with epidemiologic factors.(XLSX)  Click here for additional data file
Genes (11): CCL11 CCL2 CX3CL1 CXCL10 IFNA2 IFNG IL10 IL4 IL5 IL6 TNF
